Source: Rummagene, which extracts columns of genes from supplementary tables. Genes are given as human symbols even where the study used another organism, and not in the table's order.

Genes (33): ACO1, ACOX2, ADH1A, ADH4, AHCY, AKR1D1, B4GALT4, CDS1, CYP2C18, CYP2C9, CYP2J2, CYP3A5, CYP3A7, EHHADH, FUT3, FUT6, GALNT4, GALNT5, GALNT6, GCNT1, GNPNAT1, GSTA1, HADHA, HPGDS, HSD17B2, HSD17B4, INPP5B, LDHB, MCCC1, PLPP3, SAT2, SRM, SULT1E1
Column: pone.0149896.s001.xlsx-S1_Table-KPC-enzymes
Caption: enzyme coding genes predicted in all three datasets were considered KPC enzymes (Fig 2A, **S1 Table**)  The predicted key enzyme-coding genes for each of the three pancreatic cancer datasets.(XLSX)  Click here for additional data file

Genes (197): A4GALT, AASS, ABAT, ABO, ACAA2, ACADL, ACADM, ACADSB, ACAT1, ACER2, ACO1, ACOX2, ACOX3, ACP1, ACSM1, ACSM2A, ADH1A, ADH1B, ADH1C, ADH4, ADH5, ADH6, ADH7, AHCY, AK2, AKR1D1, ALDH1A3, ALDH1B1, ALDH2, ALDH3A1, ALDH3A2, ALDH7A1, ALG5, AOC2, APRT, ASL, ASS1, B3GALNT1, B3GNT6, B4GALT4, C1GALT1, CDS1, CERK, CHIT1, CHSY3, CSGALNACT2, CYP11B1, CYP17A1, CYP19A1, CYP1A1, CYP2B6, CYP2C18, CYP2C19, CYP2C9, CYP2J2, CYP3A5, CYP3A7, CYP4F3, CYP8B1, DGUOK, DHCR24, DHCR7, DLAT, DOLPP1, DPM1, DUT, EBP, ECHS1, EHHADH, ENTPD8, ETNK1, FAH, FUT2, FUT3, FUT6, FUT8, G6PD, GAA, GALC, GALNS, GALNT10, GALNT12, GALNT14, GALNT3, GALNT4, GALNT5, GALNT6, GALNTL5, GALNTL6, GATM, GBA1, GCNT1, GDA, GGT6, GGT7, GLB1, GLDC, GLO1, GMPR, GNPNAT1, GSTA1, GSTA2, GSTA3, GSTA4, GSTA5, GSTK1, GSTM4, GSTZ1, GUK1, H6PD, HADHA, HADHB, HEXA, HGD, HIBADH, HK1, HMGCL, HMGCR, HMGCS1, HMGCS2, HPD, HPGDS, HSD17B2, HSD17B4, HSD3B1, HYAL1, IDH2, INPP4B, INPP5B, KDSR, LDHB, LPCAT1, MAOB, MCCC1, MGAT2, MGAT3, MGAT4B, MOGS, MTHFS, NAGA, NAGK, NEU4, NNMT, NSD1, NSD3, NT5C, NT5C1B, NT5M, NUDT5, OXCT2, P4HA2, PANK1, PCYT2, PDE4A, PDE6A, PDE6B, PEMT, PFKFB1, PGD, PLA2G10, PLA2G2C, PLA2G2D, PLA2G2F, PLA2G3, PLA2G5, PLCD4, PLOD1, PLPP1, PLPP3, PMM2, PNMT, PSTK, PTGDS, PTGIS, RENBP, RPIA, SAT2, SCLY, SCP2, SEPHS1, SETD2, SETDB2, SGMS2, SHMT1, SHMT2, SMPD3, SMPD4, SPAM1, SRD5A3, SRM, STT3A, SULT1E1, TKTL1, UGCG, UROS, XDH, XYLB
Column: pone.0149896.s001.xlsx-S1_Table-GDS4336

Genes (189): AADAT, AANAT, ABAT, ABO, ACAA2, ACACB, ACADM, ACO1, ACO2, ACOX1, ACOX2, ACSL1, ADH1A, ADH1C, ADH4, ADH6, AGL, AGPAT1, AHCY, AKR1C4, AKR1D1, ALDH1B1, ALDH3A2, ALDH3B1, ALDH4A1, ALDH9A1, ALG5, AMACR, AMY2B, AOC3, AOX1, APIP, APRT, ARSA, ASH1L, B3GALT4, B3GAT3, B4GALT4, B4GALT7, BCAT1, BTD, CBS, CDS1, CES1, CHSY1, CNDP1, COMT, CPT2, CTH, CYP11B1, CYP19A1, CYP21A2, CYP2B6, CYP2C18, CYP2C9, CYP2D6, CYP2J2, CYP3A5, CYP3A7, CYP4A11, DBH, DLD, DOLK, EHHADH, ENTPD4, ENTPD6, ETNK2, EXTL3, FBP2, FUT1, FUT3, FUT5, FUT6, FUT8, FUT9, GAD2, GAL3ST1, GALC, GALNT14, GALNT17, GALNT4, GALNT5, GALNT6, GALNT8, GANC, GATM, GBE1, GCNT1, GGT5, GLDC, GLYCTK, GNPNAT1, GOT2, GRHPR, GSTA1, GSTM3, GSTO2, HADH, HADHA, HDC, HLCS, HMGCR, HMGCS1, HMOX1, HPGDS, HSD17B2, HSD17B4, HYAL1, HYAL2, IDO1, IDO2, INPP5B, INPP5E, INPP5J, INPP5K, ITPKA, IVD, KDSR, KMT5B, LDHB, LIAS, LTC4S, MAN1B1, MAOB, MCCC1, MGAT1, MGAT4B, MGST3, MPI, NAMPT, NME1, NME1-NME2, NME3, NME4, NMNAT3, NNMT, NSD1, OXSM, PANK1, PDE4A, PDE6B, PDE8A, PFKL, PGAM2, PGK2, PHOSPHO1, PIK3CD, PIK3CG, PIP4K2A, PLA2G2F, PLA2G4B, PLA2G6, PLCG2, PLD1, PLD2, PLPP1, PLPP3, PMM1, PMM2, PNMT, PNPT1, PSAT1, PTGDS, PTGES, PTGIS, PYCR1, QPRT, RBKS, RRM2B, SAT2, SCP2, SELENOI, SETD2, SETD7, SETDB2, SGMS1, SLC27A5, SPTLC1, SPTLC2, SRM, ST3GAL2, ST3GAL5, ST6GALNAC1, ST8SIA1, SULT1E1, SYNJ1, TBXAS1, TKTL1, UGCG
Column: pone.0149896.s001.xlsx-S1_Table-GDS4103

Genes (196): AASS, ACAA1, ACADSB, ACER1, ACO1, ACOT4, ACOT7, ACOX2, ACP1, ACP2, ACSL3, ACSL5, ACSM3, ADH1A, ADH4, ADSL, AHCY, AHCYL1, AK1, AK5, AKR1C4, AKR1D1, ALDH1A2, ALG14, AMT, ASL, ASMT, ASS1, AUH, B3GALT6, B3GAT3, B3GNT5, B3GNT6, B4GALT1, B4GALT3, B4GALT4, BCAT1, BCAT2, BCKDHA, BCKDHB, C1GALT1, CBS, CDS1, CEL, CERK, CES2, CHIT1, CHSY1, CHSY3, CKB, CTH, CYP17A1, CYP1A2, CYP2A6, CYP2C18, CYP2C19, CYP2C9, CYP2J2, CYP3A4, CYP3A43, CYP3A5, CYP3A7, CYP4F3, DBT, DHFR, DHODH, DLD, DOLK, DOT1L, DPAGT1, DPM1, EBP, EHHADH, ENPP3, EXT2, FASN, FCSK, FPGT, FTCD, FUT2, FUT3, FUT6, GALNT12, GALNT3, GALNT4, GALNT5, GALNT6, GALNT7, GALNT9, GANAB, GANC, GART, GBGT1, GCNT1, GDA, GNPNAT1, GNS, GSTA1, GSTA3, GSTA4, GSTM1, GSTM2, GSTM3, GSTO2, GSTT1, GSTT2, H6PD, HADHA, HADHB, HEXB, HGSNAT, HMOX1, HPGDS, HSD17B2, HSD17B3, HSD17B4, HSD17B7, HSD3B1, IDH2, INPP4B, INPP5B, IPPK, ITPKB, IVD, KYAT1, LDHB, LIAS, LIPA, MAN1B1, MCCC1, MCCC2, MGAT1, MGAT3, MGAT5, MOGS, MTHFS, MTR, NAGA, NAT1, NME1, NME1-NME2, NME3, NME6, NUDT5, OAT, OTC, OXSM, PAICS, PDE1C, PDE3A, PDE6C, PDXK, PFAS, PGLS, PIK3C2A, PIK3CD, PIP4K2B, PLA2G10, PLA2G2E, PLA2G4A, PLA2G6, PLCB1, PLCB2, PLCG2, PLPP3, PMM1, PNPO, POLA1, POLD1, POLE2, POLE3, POLE4, POLG, PSAT1, PTGS2, RFK, RRM1, RRM2, SAT2, SCLY, SELENOI, SEPHS1, SETD1A, SETDB1, SGSH, SMPD3, SPTLC2, SRM, ST6GAL1, ST6GALNAC1, STT3B, SULT1E1, TBXAS1, TK1, UMPS, XDH
Column: pone.0149896.s001.xlsx-S1_Table-GDS4102

Paper: PMC4765895
